Paper: PMC5977219
Gene lists read by software from the paper's tables and supplementary files (Rummagene). Names were converted to human gene symbols, whatever the organism studied; row order is not kept.

Column: viruses-10-00226.nxml--Protein_Name
Caption: the binding of G3BP proteins, which bind motifs close to the C-terminus of nsP3 (**Table 1**)  Motif M2 of SFV nsP3 HVD associates with multiple proteinsSH3KBP1CD2APCAPZBCAPZA1CAPZA2G3BP1G3BP2
Genes (7): CAPZA1 CAPZA2 CAPZB CD2AP G3BP1 G3BP2 SH3KBP1
